Paper: PMC10207982
Gene lists read by software from the paper's tables and supplementary files (Rummagene). Names were converted to human gene symbols, whatever the organism studied; row order is not kept.

Column: OncolRes-30-26913.nxml--HDAC_classes
Caption: classification of human HDACs, their cellular localization and their tissue expression is presented in **Table 1**  HDAC classification, cellular localization and tissue expressionClassical HDAC family Zn 2+ -dependentHDAC2HDAC3HDAC8Class IIHDAC5HDAC7HDAC9IIBHDAC10Class IVSirtuin family NAD + -dependentSIRT2SIRT3SIRT4SIRT5SIRT6SIRT7
Genes (13): HDAC10, HDAC2, HDAC3, HDAC5, HDAC7, HDAC8, HDAC9, SIRT2, SIRT3, SIRT4, SIRT5, SIRT6, SIRT7

Column: OncolRes-30-26913.pdf-2-SIRT2
Genes (5): SIRT3, SIRT4, SIRT5, SIRT6, SIRT7
